Paper: PMC10643363 (part 12 of 13)
Source: Rummagene, which extracts columns of genes from supplementary tables. Genes are given as human symbols even where the study used another organism, and not in the table's order.

Column: 41467_2023_43123_MOESM4_ESM.xlsx-Supplementary_Data_32-Supplementary_Data_32_Full_list_of_un-imageable_markers_of_lung_cancer_metastasis
Caption: abstracts, as well as the NIH Molecular Imaging and Contrast Agent Database (MICAD) comprising 453**1**  Supplementary Data 1-37
Genes (574): ACTB, ADGRF5, ADRM1, AGR2, AGR3, AK1, AKR1C2, ALDH2, ALDOA, ANAPC11, ANP32A, ANXA1, ANXA2, ANXA3, ANXA5, AP3S1, APLP2, APOE, AQP3, AQP5, AREG, ARHGDIB, ARID3A, ARPC1A, ARPC1B, ASPH, ASS1, ATF3, ATP1B3, ATP5F1B, ATP5F1C, ATP5MC3, ATP5ME, ATP5MJ, B2M, BAIAP2, BANF1, BASP1, BCAM, BCCIP, BEX3, BIRC3, BMP4, BRIX1, BST2, BTF3L4, BTG1, BTG2, BZW2, C11orf96, C12orf75, C16orf89, C19orf33, C1S, C4BPA, CALD1, CALM1, CALM3, CAPN13, CARHSP1, CAVIN3, CCDC167, CCL2, CCL20, CCL5, CCN1, CCNB1, CCNB2, CCND1, CCNI, CCNL1, CCT2, CCT5, CCT6A, CD24, CD47, CD55, CD59, CD63, CD81, CD9, CD99, CDC123, CDC20, CDK4, CDKN2A, CEBPG, CENPW, CFL1, CHCHD2, CHI3L1, CITED2, CKB, CKS1B, CLDN10, CLDN3, CLDN6, CLIC1, CNOT2, COA3, COL3A1, COMMD7, COPS6, COTL1, COX5A, COX8A, COXFA4L3, CP, CPD, CRABP2, CRIP1, CSNK2B, CST3, CSTB, CTDSP2, CTSD, CTSE, CTSH, CXCL14, CXCL17, CXCL2, CYB5A, DAB2, DAD1, DDAH2, DDT, DDX5, DEFB1, DEK, DMKN, DNAJB1, DRAP1, DRG1, DSP, DUSP1, DUSP5, DUSP6, DUT, DYNLL1, ECH1, EEF1A1, EEF1AKMT2, EEF1B2, EEF1D, EGLN3, EGR1, EIF2S2, EIF3D, EIF3J, EIF4EBP1, ELF3, EMC6, EMP2, EMP3, ENO1, EPS8, EREG, ERO1A, ETHE1, EZR, FAM177A1, FBL, FBP1, FBXO17, FBXO2, FKBP1A, FNIP2, FOS, FOSB, FOXA2, FRS2, FSTL1, GADD45B, GAPDH, GDF15, GEMIN7, GNG5, GORASP2, GPR160, GPRC5A, GPX3, GRN, GSN, GTF2A2, GTSF1, GYPC, H1-2, H2AC6, H2AJ, H2AZ1, H2AZ2, H3-3A, HAT1, HES1, HLA-DMA, HLA-DPA1, HLA-DQB1, HMGA1, HMGB1, HMGB2, HMGB3, HMGN2, HMGN3, HNRNPA3, HOPX, HOXB2, HOXD1, HPGD, HSBP1L1, HSD17B11, HSPB1, HSPD1, HSPE1, HSPH1, ID1, ID2, ID3, ID4, IER2, IER3, IFI16, IFI27, IFI27L2, IFI6, IFITM2, IFITM3, IFT57, IGF2BP2, IGFBP3, ISG15, JUN, JUNB, JUND, KCNJ15, KDELR2, KIF5B, KLHDC3, LAGE3, LCN2, LDHA, LGALS3BP, LGMN, LMAN2, LMO3, LMO4, LPCAT1, LSM3, LTF, LY6D, LY6E, LYPLA1, MAF, MAL2, MALL, MAP3K13, MAP3K8, MARCKSL1, MCL1, MDFI, MDH2, MDK, MED10, MESP1, METRN, MIF, MLEC, MLPH, MORF4L1, MORF4L2, MPZL2, MRPL11, MRPL15, MRPL36, MRPL47, MRPL51, MRPS15, MRPS21, MRPS6, MT-ATP6, MT-CO1, MT-CO2, MT-CO3, MT-CYB, MT1E, MT1F, MT1G, MT1M, MT1X, MT2A, MTCH1, MTDH, MYL6, MYL9, NACA, NAPRT, NAPSA, NASP, NBEAL1, NCOA7, NDRG1, NEDD8, NELFE, NFKBIA, NHERF2, NINJ2, NIPA2, NIPSNAP2, NKG7, NME4, NNMT, NOL7, NOP10, NPC2, NPDC1, NQO1, NR4A1, NSMCE4A, NUP107, NUPR1, NUPR2, NUSAP1, NUTF2, OLA1, OST4, OSTC, PA2G4, PABPC1, PAFAH1B3, PAIP1, PCLAF, PCSK1N, PDCD5, PDCD6, PDIA6, PDLIM2, PDPN, PDXK, PDZK1IP1, PFDN4, PFN1, PGK1, PHACTR2, PHGDH, PHLDA1, PHLDA2, PIGR, PLAAT3, PLAGL1, PLD3, PLEKHA1, PLIN2, PLP2, PLPP2, PMEPA1, POLR2J, PON2, PON3, PPIB, PPP1R14A, PPP1R14B, PPP1R15A, PPP1R1B, PRDX4, PRELID1, PROCR, PRSS23, PSMA4, PSMA7, PSMB2, PSMB6, PSMC4, PSMD14, PSMD7, PSMD8, PTGES3, PTMA, PTMS, PTP4A1, PTPN13, PTTG1, QSOX1, RAB10, RAB3IP, RAB9A, RAC1, RAN, RANBP1, RAP1B, RHOB, RHOBTB3, RHOV, RNASE1, RNF145, RPL12, RPL13, RPL13A, RPL14, RPL15, RPL18, RPL18A, RPL21, RPL23, RPL23A, RPL24, RPL27, RPL27A, RPL28, RPL30, RPL31, RPL32, RPL34, RPL35, RPL35A, RPL36, RPL36A, RPL36AL, RPL37A, RPL38, RPL39, RPL4, RPL41, RPL6, RPL7, RPL8, RPLP0, RPLP1, RPLP2, RPS10, RPS11, RPS12, RPS13, RPS16, RPS17, RPS18, RPS19, RPS20, RPS24, RPS25, RPS26, RPS27, RPS28, RPS29, RPS3, RPS3A, RPS4Y1, RPS6, RPS9, RRAD, S100A10, S100A13, S100A14, S100A2, S100A4, S100A6, S100A9, S100P, SACK1A, SAT1, SCGB3A1, SCGB3A2, SDC4, SDR16C5, SEC13, SEC61G, SELENBP1, SELENOW, SERBP1, SERF2, SERPINA1, SERPING1, SFTA2, SFTPA2, SFTPB, SFTPC, SH3GLB1, SLC22A31, SLC25A3, SLC25A37, SLC25A6, SLC35E3, SLPI, SMC3, SMS, SNRPA1, SNRPB, SNRPC, SNRPD1, SNRPD2, SNRPD3, SNRPF, SOD2, SOX4, SPARC, SPATS2L, SPINK5, SPTSSA, SRM, SRSF10, SRSF5, SSB, SSBP1, STEAP4, STMN1, STRAP, SUB1, SUSD2, SYNE1, TACSTD2, TANC2, TBCB, TCEAL9, TCIM, TFF3, TFG, TFPI, TFPI2, TGM2, TIMM10, TIMM8B, TIMP1, TKT, TM4SF1, TMED9, TMEM165, TMEM176A, TMEM176B, TMEM45A, TMEM59, TMSB10, TMSB4X, TNFSF10, TNNC2, TNNT1, TOMM40, TPI1, TPM1, TPM2, TPM3, TPRKB, TPT1, TRIB1, TSC22D1, TSPAN13, TSTD1, TUBA1B, TUBA1C, TUBB, TXN, UBA2, UBB, UBC, UBE2C, UBE2L3, UBE2T, UFD1, UPK3B, UQCR10, UQCRFS1, UQCRH, VASP, VBP1, VIM, VMP1, VPS29, WFDC2, WSB1, XRCC5, YWHAE, YWHAZ, ZFP36, ZFP36L1, ZNF428, ZNF706, ZNHIT1

Column: 41467_2023_43123_MOESM4_ESM.xlsx-Supplementary_Data_33-Supplementary_Data_33_Full_list_of_diagnostic_un-imageable_markers_for_23_TCGA_cancer_types
Caption: abstracts, as well as the NIH Molecular Imaging and Contrast Agent Database (MICAD) comprising 453**1**  Supplementary Data 1-37
Genes (1910): A1BG, A1CF, A2ML1, AADAC, ABAT, ABCA12, ABCA4, ABCA6, ABCA8, ABCA9, ABCB11, ABCG5, ABCG8, ACADL, ACADSB, ACE2, ACKR1, ACMSD, ACOT12, ACOX2, ACSF2, ACSL1, ACSM2A, ACSM2B, ACSM5, ACSS3, ACTA2, ACTC1, ACTG2, ACTL6B, ACY3, ADAM18, ADAM33, ADAMDEC1, ADAMTS19, ADAMTS20, ADAMTS5, ADAMTS8, ADAMTSL1, ADCY2, ADCY8, ADCYAP1, ADGRB3, ADGRD1, ADGRD2, ADGRF1, ADGRG7, ADGRV1, ADH1A, ADH1B, ADH1C, ADH4, ADH6, ADH7, ADIPOQ, AFM, AGBL1, AGMO, AGR2, AGRP, AGXT, AGXT2, AHSG, AICDA, AJAP1, AK5, AKR1B10, AKR1B15, AKR1C4, AKR1C8, AKR1D1, AKR7A3, ALAS1, ALDH1A2, ALDH1L1, ALDH3B2, ALDH6A1, ALDH8A1, ALDOB, ALKAL2, ALPI, ALPK2, ALPL, ALX1, AMDHD1, AMER3, AMN, AMPH, ANG, ANGPT4, ANGPTL1, ANGPTL3, ANGPTL4, ANGPTL6, ANGPTL7, ANGPTL8, ANK2, ANKRD1, ANKRD2, ANKRD34C, ANKS4B, ANLN, ANO3, ANXA10, ANXA13, AOC1, AOX1, AP1M2, APCDD1L, APELA, APLP1, APOA1, APOA2, APOA4, APOA5, APOB, APOC1, APOC2, APOC3, APOD, APOE, APOF, APOH, APOM, AQP2, AQP6, AQP7, AQP8, AQP9, ARFGEF3, ARG1, ARHGAP36, ARHGAP40, ARHGAP6, ARHGDIG, ARHGEF16, ARID3C, ARMC3, ARSF, AS3MT, ASB11, ASB15, ASB4, ASB5, ASF1B, ASIC2, ASPA, ASPDH, ASPG, ASPM, ASPN, ASPNAT, ATCAY, ATF5, ATOH8, ATP12A, ATP2B2, ATP2B3, ATP4A, ATP4B, ATP6V0A4, ATP6V0D2, ATP6V1B1, ATP6V1G3, ATP8A2, ATRNL1, AURKB, AZGP1, B3GNT3, B4GALNT2, B4GALNT4, BAAT, BAMBI, BANK1, BARX1, BBOX1, BDH1, BEND4, BEST2, BEST4, BEX1, BHLHE22, BHMT, BHMT2, BICC1, BICDL1, BICDL2, BIRC7, BLACAT1, BLK, BMP10, BMP3, BMP7, BMPER, BMPR1B, BNC2, BPI, BPIFB1, BPIFB2, BRINP3, BRIP1, BSND, BTLA, BUB1, BUB1B, C10orf67, C11orf86, C11orf87, C11orf96, C12orf56, C14orf180, C14orf39, C16orf89, C1QL3, C1QTNF7, C1QTNF9, C1orf116, C1orf210, C1orf87, C2, C2CD2, C3orf85, C4B, C4BPA, C4BPB, C4orf50, C4orf54, C5orf46, C6, C6orf15, C7, C8A, C8B, C9, CA10, CA5A, CA7, CA8, CACNA1H, CACNA1I, CACNG2, CACNG3, CADM2, CADM3, CADPS, CALB1, CALB2, CALCA, CALHM1, CALML3, CALML5, CALN1, CALY, CAMK1G, CAMK2A, CAMK2B, CAMK4, CAMKV, CAMSAP3, CAPN6, CAPNS2, CAPSL, CARTPT, CASQ2, CASR, CAVIN2, CBLIF, CBLN2, CBY2, CCBE1, CCDC160, CCDC170, CCDC196, CCDC92B, CCK, CCL14, CCL15, CCL16, CCL18, CCL19, CCL21, CCN3, CCN5, CCNB2, CCR7, CCR9, CD19, CD24, CD300LG, CD40LG, CD48, CD5L, CD70, CD79A, CD79B, CDC20, CDC25C, CDC42BPG, CDC45, CDC50B, CDC6, CDCA2, CDCA8, CDH12, CDH16, CDH18, CDH19, CDH2, CDH3, CDH9, CDHR5, CDK5R2, CDKN2A, CDO1, CDT1, CECR2, CEL, CELA1, CELF3, CELF4, CEND1, CENPA, CENPF, CENPU, CEP55, CERS3, CES1, CES3, CES5A, CFAP77, CFHR1, CFHR2, CFHR3, CFHR4, CFHR5, CFTR, CHAD, CHD5, CHGA, CHGB, CHIA, CHIT1, CHP2, CHRDL1, CHRDL2, CHST4, CHST6, CHST9, CIDEA, CIDEC, CILP, CIMIP1, CIMIP2B, CIMIP6, CKAP2L, CKMT1A, CKMT1B, CLCA1, CLCA2, CLCA4, CLCNKA, CLCNKB, CLDN1, CLDN10, CLDN14, CLDN16, CLDN18, CLDN19, CLDN2, CLDN3, CLDN8, CLEC17A, CLEC1B, CLEC2L, CLEC3A, CLEC3B, CLEC4G, CLEC4M, CLGN, CLIC5, CLNK, CLRN1, CLRN3, CLSPN, CLTRN, CLU, CLVS2, CMA1, CMTM5, CNDP1, CNGB1, CNN1, CNNM1, CNTFR, CNTN1, CNTN3, CNTN5, CNTN6, CNTNAP2, COL10A1, COL11A1, COL14A1, COL17A1, COL23A1, COL26A1, COL3A1, COL4A3, COL4A4, COL4A6, COL7A1, COLEC10, COMP, COX6A2, COXFA4L2, CP, CPA2, CPB1, CPB2, CPLX2, CPN1, CPN2, CPNE6, CPNE7, CPS1, CR1, CRABP1, CRB3, CREB3L3, CREG2, CRHBP, CRIPTO, CRISP2, CRISP3, CRNN, CRYM, CSDC2, CSN1S1, CSN2, CST1, CST2, CST5, CTH, CTNNA2, CTNNA3, CTNND2, CTSG, CTSV, CTTNBP2, CTXN3, CTXND1, CUX2, CWH43, CXCL12, CXCL14, CXCR5, CYP11A1, CYP17A1, CYP1A1, CYP1A2, CYP21A2, CYP26A1, CYP27A1, CYP2A13, CYP2A6, CYP2A7, CYP2B6, CYP2C19, CYP2C8, CYP2C9, CYP2D6, CYP2E1, CYP2F1, CYP2W1, CYP39A1, CYP3A43, CYP3A5, CYP3A7, CYP4A22, CYP4B1, CYP4F11, CYP4F12, CYP4F22, CYP7A1, CYP8B1, CYS1, CYTL1, DACH2, DACT2, DACT3, DAO, DAPL1, DBH, DCAF12L2, DCN, DCSTAMP, DCXR, DDN, DEPDC1, DEPDC1B, DEPDC7, DES, DGAT2, DGKB, DHCR24, DHRS2, DIAPH3, DIO1, DIRAS1, DIRAS2, DISP2, DLGAP2, DLGAP5, DLK1, DLL3, DLX1, DLX4, DLX5, DLX6, DMBT1, DMGDH, DMRT2, DMRTA2, DNAH11, DNAI3, DNASE1L3, DNER, DNMT3L, DNTT, DOC2A, DPEP1, DPP10, DPP6, DPT, DPYS, DQX1, DSC3, DSG1, DSG3, DSP, DUSP9, DYNAP, E2F2, E2F7, E2F8, ECRG4, EDAR, EDN2, EDN3, EFHC2, EGF, EGR4, EHF, EHHADH, EIF4E1B, ELF3, ELF5, ELFN2, EMX1, EMX2, EN1, ENHO, ENPP3, ENPP5, ENPP6, ENPP7, EPB41L4B, EPCIP, EPHA10, EPHA6, EPHA7, EPN3, EPS8L3, ERBB4, ERVMER34-1, ESCO2, ESM1, ESPL1, ESRP1, ESRP2, ESRRB, ETNPPL, ETV4, EVA1A, EVPLL, EVX1, EXO1, EYA4, F10, F11, F12, F13B, F2, F9, FABP1, FABP4, FABP6, FABP7, FAIM2, FAM107A, FAM111B, FAM131C, FAM135B, FAM151A, FAM153A, FAM163A, FAM163B, FAM177B, FAM180A, FAM216B, FAM3B, FAM3D, FAM81B, FAT2, FAXC, FBN2, FBN3, FBP1, FBP2, FBXL16, FBXL22, FBXO40, FCAMR, FCER2, FCN2, FCN3, FCRL1, FCRL2, FCRL3, FCRL4, FDX1, FDXR, FER1L6, FERMT1, FETUB, FEV, FEZF1, FGF10, FGF14, FGF19, FGF21, FGF7, FGF9, FGFBP1, FGFR4, FGFRL1, FGL1, FHL1, FHL5, FIGNL2, FILIP1, FLNC, FLRT3, FMN2, FMO1, FMO2, FMO3, FNDC5, FOXA1, FOXA2, FOXA3, FOXD3, FOXE1, FOXI1, FOXI2, FOXJ1, FOXL2, FOXL2NB, FOXM1, FOXN4, FOXP2, FOXQ1, FREM1, FREM2, FREM3, FRMD1, FRMD7, FRMPD4, FRRS1L, FSTL4, FSTL5, FTCD, FUT6, FUT9, FXYD1, FXYD2, FXYD4, FXYD6, FYB2, G0S2, G6PC1, GAD2, GADD45G, GADL1, GAL, GAL3ST3, GALM, GALNT14, GALNT17, GALNTL5, GALNTL6, GATA3, GATA5, GATA6, GBA3, GBP7, GCGR, GCKR, GCM1, GCOM1, GDA, GDF10, GDF2, GFRA1, GIPC2, GJB1, GJB2, GJB5, GJB6, GKN1, GKN2, GLB1L2, GLDC, GLDN, GLP2R, GLRA3, GLS2, GLT1D1, GLTPD2, GLYAT, GLYATL1, GML, GMNC, GNAO1, GNG4, GNGT1, GNMT, GP1BA, GP2, GPAM, GPC5, GPD1, GPIHBP1, GPLD1, GPM6A, GPR15, GPR158, GPR15LG, GPR22, GPR26, GPR52, GPR6, GPR82, GPR83, GPR87, GPR88, GPRC6A, GPRIN2, GPX2, GRB14, GREM1, GREM2, GRHL2, GRHL3, GRIK3, GRIK5, GSC, GSDMC, GSG1L2, GTSE1, GUCA2A, GUCA2B, GYG2, H2AC13, H2AC7, H2BC17, H2BC9, H3C2, H3C8, HAL, HAMP, HAND1, HAND2, HAO1, HAO2, HAPLN1, HAVCR1, HBA1, HBA2, HBB, HCN1, HCN2, HECW1, HELT, HEPACAM, HEPACAM2, HFM1, HGD, HGFAC, HHATL, HHIP, HIPK4, HJURP, HJV, HLA-DOB, HLF, HMGA2, HMGCLL1, HMGCS2, HMMR, HMX2, HNF1A, HNF1B, HNF4A, HOOK1, HORMAD2, HOXA1, HOXA10, HOXA11, HOXA13, HOXA2, HOXA3, HOXA5, HOXA6, HOXA7, HOXB13, HOXB2, HOXB3, HOXB7, HOXC10, HOXC11, HOXC13, HOXC6, HOXC9, HOXD10, HOXD11, HOXD13, HOXD8, HOXD9, HPCAL4, HPD, HPGD, HPR, HPSE2, HPX, HRG, HS3ST4, HS6ST2, HS6ST3, HSD11B2, HSD17B13, HSD17B6, HSD3B2, HSF4, HSPB2, HSPB6, HSPB7, HUNK, IBSP, ICAM5, IDO2, IGF2BP1, IGF2BP3, IGFBP1, IGFBP2, IGFBPL1, IGFL1, IGLL5, IGSF10, IGSF9, IGSF9B, IHH, IL22RA1, IL23R, IL27, IL33R, IL36G, IL36RN, IL7R, ILDR1, INA, INAVA, INHBA, INHBC, INMT, INPP5J, INS-IGF2, INSIG1, INSL5, INSM1, INSRR, IQANK1, IQGAP3, IQSEC3, IRAG2, IRX1, IRX2, IRX4, IRX5, IRX6, ISLR2, ITIH1, ITIH2, ITIH3, ITLN1, ITLN2, IVL, IYD, JAM2, JCHAIN, JPH2, JPH3, JPH4, KANK4, KCNA1, KCNA4, KCNB1, KCNB2, KCNC1, KCNC2, KCNE2, KCNG3, KCNH5, KCNH6, KCNJ1, KCNJ10, KCNJ13, KCNJ16, KCNJ3, KCNJ4, KCNK2, KCNMA1, KCNMB1, KCNN2, KCNQ1, KCNQ2, KCNQ5, KCNS2, KCNT1, KCNV1, KCTD16, KCTD8, KDF1, KHDRBS2, KHK, KIAA0319, KIAA0408, KIAA1210, KIF12, KIF14, KIF18B, KIF1A, KIF20A, KIF2C, KIF4A, KIF5A, KIFC1, KLB, KLF14, KLF17, KLHDC8A, KLHL1, KLHL14, KLHL4, KLK1, KLK15, KLK4, KLK5, KLK6, KLK7, KLK8, KLKB1, KLRG2, KMO, KNCN, KNG1, KNL1, KREMEN2, KRT222, KRTAP13-2, KRTAP4-1, KSR2, LAD1, LAMC2, LBP, LCAT, LCN10, LCN15, LCN6, LDB2, LDHD, LDLRAD1, LEAP2, LECT2, LEFTY2, LEMD1, LEP, LGALS12, LGI1, LGI2, LGI3, LGR5, LGSN, LHCGR, LHFPL3, LHFPL4, LHFPL5, LHX1, LHX2, LHX5, LHX9, LIMS2, LINGO2, LIPC, LIPF, LIPH, LIPM, LIX1, LMAN1L, LMO1, LMO3, LMOD1, LMX1B, LOC102723475, LONRF2, LPA, LPAR3, LRCOL1, LRFN2, LRFN5, LRP1B, LRRC14B, LRRC19, LRRC2, LRRC36, LRRC38, LRRC3B, LRRC7, LRRC8E, LRRN4, LRRN4CL, LRRTM1, LRRTM2, LRTM2, LSAMP, LSP1, LTA, LTB, LTF, LUM, LUZP2, LVRN, LY6D, LYPD3, LYPD6B, LYPD8, LYVE1, MAB21L1, MAB21L3, MAB21L4, MAEL, MAG, MAGEA11, MAGEA3, MAGEA4, MAGEA6, MAGED4B, MAL, MAL2, MAMDC2, MAP3K15, MAP6, MAP7D2, MAPK15, MAPK4, MARCO, MAS1, MASP1, MASP2, MAST1, MAT1A, MBL2, MCCD1, MCEMP1, MCF2, MCIDAS, MCM10, MCOLN2, MCOLN3, MELK, MEOX2, METTL24, MFAP4, MFAP5, MFSD2A, MFSD6L, MINAR1, MIOX, MKI67, MLIP, MLXIPL, MMRN1, MNX1, MOCOS, MOG, MOGAT2, MOGAT3, MORN5, MPP2, MPPED1, MRAP, MRGPRF, MROH2A, MS4A15, MSRB3, MST1, MT1E, MT1F, MT1G, MT1H, MT1M, MT1X, MT2A, MT3, MTCL1, MTTP, MTUS2, MUCL3, MYBL2, MYBPC3, MYEOV, MYL3, MYL9, MYLK, MYOC, MYOCD, MYOZ2, MYRIP, MYT1L, MYZAP, NAA11, NACAD, NALF1, NANOGP8, NAP1L2, NAP1L3, NAPSA, NAT2, NAT8, NBPF19, NCAPG, NCAPH, NCR3, NDC80, NDN, NDNF, NDP, NDST3, NECAB1, NECTIN4, NEFL, NEFM, NEGR1, NEIL3, NEK2, NEU4, NEURL1, NEUROD2, NEUROD6, NGB, NGEF, NHERF4, NIBAN3, NKX1-2, NKX2-1, NKX2-5, NKX3-2, NKX6-1, NLGN1, NMU, NOL4, NOTUM, NOVA1, NPAS4, NPHS1, NPHS2, NPTX1, NPTX2, NPW, NR0B1, NR0B2, NR1H4, NR1I2, NR1I3, NR5A1, NRGN, NRK, NRXN1, NRXN3, NSG2, NTM, NTNG1, NTS, NUDT10, NUF2, NUGGC, NUPR2, NUSAP1, NWD2, NXPH2, NXPH3, NXPH4, NYAP2, OCA2, ODAM, OGDHL, OGN, OIP5, OIT3, OLFM3, OLFM4, OMD, OPALIN, OPCML, OPRPN, OR14I1, OR2A4, OR2B6, ORM2, OSTN, OTC, OTOP2, OTOP3, OTP, OTX1, OVCH2, OVOL1, OVOL2, OXGR1, PABPC1L2A, PABPC1L2B, PACSIN1, PADI3, PAGE4, PAH, PAK3, PAK6, PAPPA2, PAPSS2, PAQR5, PASD1, PAX5, PAX7, PBK, PCARE, PCDH9, PCDHA1, PCDHA3, PCK1, PCK2, PCLAF, PCLO, PCOLCE2, PCP4, PCSK1N, PCSK2, PDE1A, PDIA2, PDILT, PDK4, PDLIM3, PDYN, PDZK1, PDZK1IP1, PDZRN3, PDZRN4, PEBP4, PEG3, PEX5L, PFKFB1, PGA3, PGA4, PGA5, PGC, PGLYRP2, PGLYRP3, PGM5, PHF24, PHOX2B, PHYHD1, PHYHIP, PHYHIPL, PI16, PIANP, PIGR, PIMREG, PIP, PIPOX, PIRT, PITX1, PITX2, PKHD1, PKHD1L1, PKIA, PKLR, PKMYT1, PKNOX2, PKP1, PKP3, PLA2G12B, PLA2G1B, PLA2G2A, PLA2G2D, PLA2G4F, PLAAT5, PLAC8, PLCB4, PLCXD3, PLD5, PLEK2, PLG, PLGLB2, PLIN1, PLIN4, PLN, PLP1, PLPP4, PLPPR1, PMP2, PNCK, PNMA5, PNMA6F, PNPLA5, PODN, POF1B, POLQ, PON1, PON3, POTEE, POTEF, POU2AF1, POU3F4, PPBP, PPP1R14A, PPP1R1A, PPP1R1B, PPP2R2C, PPP4R4, PRAME, PRAP1, PRCD, PRDM16, PRELP, PRG4, PRH2, PRIMA1, PRMT8, PRND, PROC, PRODH, PRODH2, PROK1, PROKR2, PROM2, PROZ, PRR15, PRR15L, PRR35, PRSS16, PRSS21, PRSS22, PRSS33, PRSS8, PRUNE2, PSAT1, PSG9, PSORS1C1, PTCHD1, PTER, PTGIS, PTH1R, PTH2R, PTHLH, PTPN5, PTPRD, PTPRN, PTPRN2, PTPRQ, PTPRR, PTPRT, PTTG1, PVALB, PWWP3B, PYDC1, PYY, PZP, RAB25, RAB38, RAB3C, RAD54L, RAET1L, RAG2, RAI2, RALYL, RANBP3L, RARRES2, RASAL1, RASD1, RASGRF1, RASL11B, RASL12, RBBP8NL, RBFOX1, RBFOX3, RBM24, RBM47, RBP4, RBP5, RBPMS2, RDH16, RDH8, RDM1, REEP2, REG3G, RELN, RERG, RERGL, RETN, RGN, RGS22, RGS4, RHBG, RHCG, RHEX, RHOH, RHOV, RIIAD1, RIMBP2, RIMS1, RIMS2, RIMS3, RIMS4, RIPK4, RNF128, RNF223, RNF43, RPRM, RPS6KA6, RS1, RSPO1, RSPO2, RSPO3, RTBDN, RTKN2, RTL4, RTN4RL1, RTP2, RTP3, RUMY3, RUMY4, RXFP1, RXFP2, RYR2, S100A2, S100A7, S100A7A, SAA1, SAA2, SAA2-SAA4, SAA4, SACK1A, SACK1B, SACK1C, SACK1D, SACK1H, SALL1, SALL3, SALL4, SAPCD2, SARDH, SBSN, SBSPON, SCARA5, SCG2, SCG3, SCG5, SCGB1A1, SCGB3A1, SCGN, SCN2A, SCN2B, SCN3B, SCN7A, SCNN1A, SCNN1B, SCNN1G, SCRG1, SCRT1, SCTR, SCUBE1, SDR16C5, SDS, SEC14L3, SEC14L4, SEL1L2, SEMA3B, SEMA3E, SEMG1, SEMG2, SEPTIN3, SERPINA10, SERPINA11, SERPINA4, SERPINA5, SERPINA6, SERPINA7, SERPINB13, SERPINB4, SERPINB5, SERPINC1, SERPIND1, SERTM1, SERTM2, SEZ6L, SFN, SFRP1, SFRP5, SFTA2, SFTPA2, SFTPB, SFTPC, SGCA, SGCG, SGIP1, SGO1, SH3GL2, SH3GL3, SH3RF2, SHANK1, SHD, SHH, SHISA3, SHISA8, SHISAL1, SHOC1, SHOX2, SI, SIAH3, SIGLEC11, SIGLEC8, SIM1, SIM2, SKA1, SKA3, SLAMF1, SLC10A1, SLC10A2, SLC12A1, SLC12A3, SLC12A5, SLC13A1, SLC13A2, SLC13A3, SLC13A5, SLC14A2, SLC17A1, SLC17A2, SLC17A3, SLC17A6, SLC17A7, SLC17A8, SLC19A3, SLC1A2, SLC1A6, SLC1A7, SLC22A1, SLC22A10, SLC22A11, SLC22A12, SLC22A25, SLC22A3, SLC22A31, SLC23A1, SLC24A2, SLC25A18, SLC25A47, SLC25A48, SLC26A3, SLC26A7, SLC27A2, SLC27A5, SLC27A6, SLC2A14, SLC30A10, SLC30A2, SLC30A3, SLC32A1, SLC34A1, SLC34A3, SLC35F3, SLC37A2, SLC38A3, SLC38A4, SLC38A8, SLC39A5, SLC3A1, SLC46A2, SLC47A2, SLC4A1, SLC4A3, SLC4A4, SLC4A9, SLC5A1, SLC5A10, SLC5A12, SLC5A8, SLC6A13, SLC6A15, SLC6A17, SLC6A18, SLC6A19, SLC6A5, SLC6A7, SLC7A13, SLC7A14, SLC7A2, SLC7A3, SLC7A4, SLC7A9, SLC8A2, SLC8A3, SLC9A2, SLC9A3, SLC9A4, SLIT1, SLIT2, SLITRK3, SLITRK4, SLPI, SMIM18, SMIM24, SMIM32, SMIM43, SMLR1, SMOC2, SMR3B, SMTNL2, SMYD1, SNAP25, SNAP91, SNCB, SNTG2, SOHLH1, SORBS1, SORCS1, SORCS2, SORCS3, SORD, SOST, SOSTDC1, SOWAHB, SOX14, SOX5, SPARCL1, SPDYC, SPHKAP, SPIB, SPINK1, SPMIP5, SPOCK3, SPON1, SPP2, SPRR1A, SPRR1B, SPRR2A, SPRR2D, SPRR2E, SPRR3, SPTB, SPTBN2, SPX, SRARP, SRCIN1, SRPX, SRRM4, SST, ST18, ST8SIA3, ST8SIA5, STAB2, STAC2, STAP1, STAR, STATH, STMN4, STRA6, STUM, STXBP5L, STYK1, SUCNR1, SULT2A1, SULT4A1, SUSD2, SV2B, SV2C, SVOP, SYCE1, SYN1, SYN2, SYNM, SYNPO2, SYNPR, SYT1, SYT10, SYT12, SYT13, SYT14, SYT4, SYT7, SYT9, SYTL5, TACSTD2, TAFA1, TAGLN, TAGLN3, TAT, TBR1, TBX15, TBX3, TCEAL2, TCEAL5, TCEAL6, TCEAL7, TCERG1L, TCF21, TCF23, TCL1B, TDRD1, TEKT2, TENM1, TERB2, TESPA1, TEX15, TFAP2A, TFAP2B, TFCP2L1, TFF2, TFF3, TFR2, TGM3, TH, THRSP, TIMD4, TIMP4, TINAG, TIPE3, TLCD3B, TLR10, TLR8, TLX2, TM4SF5, TM6SF2, TMEFF2, TMEM100, TMEM130, TMEM132C, TMEM132D, TMEM151A, TMEM156, TMEM174, TMEM176A, TMEM207, TMEM213, TMEM215, TMEM235, TMEM238L, TMEM252, TMEM255A, TMEM35A, TMEM45B, TMEM52, TMEM52B, TMEM61, TMEM72, TMEM82, TMEM92, TMIGD1, TMPRSS11A, TMPRSS11B, TMPRSS11D, TMPRSS11E, TMPRSS11F, TMPRSS2, TMPRSS4, TMPRSS6, TNFAIP6, TNMD, TNNC1, TNNI1, TNNT2, TP63, TP73, TPD52L1, TPPP, TPPP2, TPX2, TRARG1, TRDN, TREH, TREML2, TRHDE, TRIM10, TRIM15, TRIM29, TRIM50, TRIM55, TRIM63, TROAP, TRPC4, TRPV5, TRPV6, TSPAN1, TST, TTC36, TTC6, TTK, TTPA, TUBAL3, TUBB4A, TUNAR, TYRP1, UBE2C, UBE2QL1, UCHL1, UCN2, UCP1, UGT1A1, UGT1A3, UGT1A4, UGT1A6, UGT1A7, UGT1A8, UGT1A9, UGT2A1, UGT2A3, UGT2B10, UGT2B17, UGT2B4, UGT2B7, UGT3A1, UGT3A2, UHRF1, UMOD, UNC13A, UNC13C, UNC5A, UNC5D, UNC93A, UNCX, UPB1, UPK1B, UPK3B, UROC1, USH1C, USH1G, USH2A, VAT1L, VEPH1, VGLL1, VIL1, VIP, VIT, VPREB3, VSIG2, VSNL1, VSTM2A, VTCN1, VWA5B1, VWC2, WFDC2, WFIKKN2, WIF1, WNK4, WNT10A, WNT10B, WNT11, WNT2, WNT3A, WNT7B, WNT9B, WSCD2, WT1, WWC1, XKR4, XKR7, XPNPEP2, ZBTB16, ZCCHC12, ZDHHC19, ZG16, ZIC1, ZIC2, ZIC5, ZMAT4, ZNF208, ZNF280A, ZNF385B, ZNF676, ZNF804B, ZNF831, ZYG11A
